Paper: PMC9114764
Gene lists read by software from the paper's tables and supplementary files (Rummagene). Names were converted to human gene symbols, whatever the organism studied; row order is not kept.

Column: Table1.XLSX-Supplementary_Table_1-gene
Caption: Click here for additional data file
Genes (19): CCR7, CD247, CD3D, CD3E, CD3G, CD6, CD8A, CD8B, CRTAM, GPR18, GRAP2, IKZF3, IL2RB, IL7R, ITK, LAMP3, LCK, PTPRCAP, TIGIT
